Gene lists read by software from the paper's tables and supplementary files (Rummagene). Names were converted to human gene symbols, whatever the organism studied; row order is not kept.

Genes (6): SPP1, DSPP, RUNX2, BGLAP, GAPDH, POU5F1
Column: 13287_2025_4150_MOESM1_ESM.docx-1-Gene

Paper: PMC11792195
